Paper: PMC11672308
Gene lists read by software from the paper's tables and supplementary files (Rummagene). Names were converted to human gene symbols, whatever the organism studied; row order is not kept.

Column: ADVS-11-2409764-s001.docx-1-Gene_symbol
Genes (11): B4GALNT3 GCNT3 B3GNT8 GALNT14 GAL MGAT4A B3GNT3 GALNT10 FUT3 B3GALT5 ABO
